Paper: PMC9627099
Gene lists read by software from the paper's tables and supplementary files (Rummagene). Names were converted to human gene symbols, whatever the organism studied; row order is not kept.

Column: mmc1.docx-0-Gene
Caption: Multimedia component 1
Genes (10): BGLAP, CD163, HGF, HMOX1, IDO1, MRC1, MT-CO2, NQO1, RUNX2, TNFAIP6
